Paper: PMC6643139 (part 1 of 3)
Source: Rummagene, which extracts columns of genes from supplementary tables. Genes are given as human symbols even where the study used another organism, and not in the table's order.

Column: ijbsv15p1404s2.xlsx-Table_S4-Unnamed_9
Caption: Supplementary table  Click here for additional data file
Genes (2104): A2ML1, ABCA12, ABCA13, ABCA8, ABCB7, ABCC5, ABCC8, ABHD17B, ABI3BP, ABLIM2, ACACA, ACACB, ACAD9, ACADL, ACAN, ACBD3, ACOT11, ACSL1, ACSM5, ACTBL2, ACTN1, ADAM12, ADAM33, ADAMTS20, ADARB1, ADARB2, ADAT2, ADCY1, ADCY5, ADCY7, ADCY8, ADCY9, ADGB, ADGRB1, ADGRB2, ADGRF4, ADGRV1, ADORA2A, ADORA2B, ADRA1A, ADRA2B, ADRB1, AFAP1, AFAP1L2, AFG2A, AGBL4, AGK, AGPAT4, AGPS, AGR2, AGR3, AGRN, AHCYL2, AHR, AHRR, AIMP1, AIP, AJAP1, AK5, AKAP12, AKAP13, AKAP5, AKAP6, AKAP8L, AKT3, ALB, ALCAM, ALDH1A1, ALDH1A3, ALDH4A1, ALG8, ALK, ALKAL2, ALKBH3, ALPI, ALPK1, ALX1, ALX4, AMFR, AMOTL1, AMPD1, AMY2A, ANAPC4, ANGPTL3, ANK3, ANKRD10, ANKRD40, ANKRD46, ANKS1B, ANKS4B, ANO1, ANO10, ANO3, ANO5, ANO8, ANOS1, ANTXR2, ANXA1, ANXA11, ANXA4, ANXA8, AOAH, AP2B1, AP3B1, AP4E1, AP5Z1, APBA1, APBB1IP, APELA, API5, APLN, APMAP, APP, APRT, AQP11, ARB2A, ARC, AREG, ARFGAP2, ARFGAP3, ARFGEF1, ARGLU1, ARHGAP1, ARHGAP12, ARHGAP24, ARHGAP35, ARHGAP5, ARHGAP6, ARHGEF11, ARHGEF16, ARHGEF26, ARHGEF7, ARID1B, ARK2C, ARL4C, ARMC2, ARNT, ARPP21, ARRDC3, ARSI, ARX, ASAP1, ASCL1, ASMTL, ASTN2, ASXL2, ATF7IP, ATG5, ATIC, ATP10A, ATP10D, ATP11C, ATP23, ATP2A2, ATP2B1, ATP2C1, ATP5MC3, ATP5PF, ATP6V0A1, ATP6V0C, ATP8A2, ATP8B1, ATP9B, ATPSCKMT, ATRN, ATXN1, ATXN10, ATXN7L1, AUH, AUTS2, AVL9, B3GALT2, B3GAT2, B3GLCT, BAALC, BACE2, BAHCC1, BAMBI, BANP, BARX2, BBS10, BBX, BCL11A, BCL2, BCOR, BDKRB2, BEND2, BEND3, BEND7, BEST1, BHLHE40, BICD1, BICDL1, BIRC6, BLK, BLOC1S5, BLTP2, BMP2, BMP3, BMP5, BMP6, BMP7, BMP8B, BNC2, BOD1, BOP1, BORA, BORCS5, BRPF3, BTBD10, BTBD17, BTBD9, BTG1, BTRC, C1GALT1, C1QA, C1QL1, C1QL3, C3, CA2, CA8, CAB39L, CABP1, CABYR, CACHD1, CACNA1B, CACNA1E, CACNA2D1, CACNA2D4, CACNB1, CACNG3, CADM1, CALM1, CALN1, CAMK1D, CAMK4, CAMKV, CAMSAP1, CAMTA1, CAND1, CAPN1, CAPN15, CAPN7, CARMIL1, CARS1, CASP7, CASTOR1, CASZ1, CAV1, CAVIN4, CBL, CBLB, CBLN2, CBLN4, CBX6, CCBE1, CCDC138, CCDC142, CCDC178, CCDC3, CCDC42, CCDC50, CCDC59, CCDC82, CCDC9, CCK, CCKBR, CCNA1, CCNA2, CCND1, CCNF, CCNI, CCNK, CCR6, CCSER1, CD180, CD1C, CD24, CD34, CD44, CD69, CD82, CD86, CDC27, CDC5L, CDH13, CDH18, CDH19, CDH20, CDH23, CDH4, CDH6, CDHR1, CDHR3, CDHR4, CDK10, CDK5R2, CDKAL1, CDKL1, CDKL5, CDKN2A, CDYL2, CEBPA, CELSR1, CELSR2, CENPA, CENPO, CENPV, CENPW, CEP120, CEP126, CEP162, CERS3, CFAP144, CFAP36, CFAP73, CFL2, CHCHD3, CHD1, CHD6, CHERP, CHKA, CHMP2B, CHN1, CHODL, CHRAC1, CHRDL1, CHRDL2, CHRNA9, CHST10, CHST11, CHSY1, CIAO2A, CIP2A, CISH, CKMT2, CLASP1, CLDN4, CLIC2, CLIC5, CLIP4, CLN5, CLPB, CLPTM1L, CLRN3, CLVS1, CLYBL, CMC2, CMIP, CMKLR1, CMTM8, CMTR1, CMYA5, CNGB1, CNGB3, CNKSR2, CNMD, CNOT6, CNP, CNTFR, CNTN1, CNTN2, CNTN3, CNTN5, CNTNAP2, CNTNAP5, COA6, COBL, COG5, COL12A1, COL19A1, COL22A1, COL28A1, COL4A1, COL4A2, COL5A1, COL5A2, COL6A2, COL8A2, COL9A2, COMMD6, COMMD9, COPS2, COQ2, COQ3, CORO2A, COX16, COX7A2L, COX7C, CPAP, CPNE7, CPS1, CPSF2, CPT1A, CRACDL, CREB3L2, CREBBP, CRELD2, CREM, CRISP2, CRISPLD1, CRLS1, CROCC, CRYBA4, CRYBB2, CSMD2, CSMD3, CSPG4, CSRP3, CSTF3, CTBP1, CTBP2, CTHRC1, CTNNA2, CTNNA3, CTNNAL1, CTNNBL1, CTRC, CTRL, CTSC, CTSS, CUEDC1, CUL1, CWH43, CXADR, CXCL14, CYLD, CYP19A1, CYP26A1, CYP26B1, CYP3A4, CYP51A1, CYRIA, CYRIB, CYSTM1, DAB1, DAPK1, DAZAP1, DBN1, DCLK1, DCLK2, DCLK3, DCP2, DCT, DDX18, DDX28, DDX3X, DDX43, DDX47, DEGS2, DENND1B, DENND2D, DENND3, DENND5B, DENND6B, DEPDC1, DEPTOR, DGCR2, DGKB, DGKH, DHRS4, DIAPH1, DIAPH3, DIO2, DIO3, DIP2C, DIPK1A, DIRAS1, DISP1, DKK2, DLG2, DLGAP1, DLL4, DLX3, DLX4, DMBX1, DMRT1, DNAH5, DNAH8, DNAJB12, DNAJB9, DNAJC1, DNASE1L3, DNM1L, DNM3, DOCK10, DOCK2, DOCK4, DOCK9, DOK2, DOK5, DPF3, DPH2, DPH6, DPP10, DPY19L3, DPY19L4, DRC8, DRC9, DRD3, DRGX, DROSHA, DSC2, DSCAM, DSE, DSG4, DST, DTHD1, DTNA, DTWD2, DUOXA1, DUSP14, DUSP6, DUSP8, DVL1, DYNC1I2, DYNC2I1, DYNLT5, DYSF, DZIP1, E2F1, E2F3, EBF1, EBF2, ECHDC1, ECI2, EDA, EDIL3, EDN2, EEF1AKMT1, EEF1E1, EEPD1, EFNA5, EFNB1, EFR3B, EGFL6, EIF2AK3, EIF2B3, EIF2S2, EIF4G1, EIF6, ELAPOR2, ELAVL4, ELK4, ELL2, ELMO1, ELMOD2, ELOVL1, ELP4, EML4, EML5, EN1, EN2, ENDOD1, ENOX1, EOGT, EPB41, EPB41L3, EPB41L4A, EPB42, EPHA3, EPHA4, EPHA7, EPHA8, EPHB6, EPS8L2, ERBB4, ERC1, EREG, ERGIC2, ERI3, ERICH5, ERMN, ESPN, ESR1, ESYT3, ETFRF1, ETNK1, EVI5, EVI5L, EVL, EWSR1, EXOC3L4, EXOC6, EXOC6B, EXOG, EXOSC10, EYA4, F8, FAABTP, FAF1, FAM110B, FAM110C, FAM117B, FAM124B, FAM135B, FAM167A, FAM168A, FAM168B, FAM169A, FAM180A, FAM193A, FAM43A, FAM89A, FANCI, FAR1, FARP2, FASLG, FBN1, FBN2, FBRSL1, FBXL12, FBXL4, FBXW11, FER, FERMT1, FEV, FEZ2, FEZF1, FGD3, FGD4, FGF1, FGF10, FGF13, FGF18, FGF3, FGF4, FGF8, FGF9, FGFBP2, FGGY, FGL1, FGL2, FHL1, FHL2, FIGN, FIGNL1, FLRT2, FLRT3, FN1, FNDC3A, FOS, FOSL2, FOXA2, FOXC1, FOXD2, FOXD3, FOXF1, FOXF2, FOXI3, FOXN3, FOXP1, FOXP2, FRAS1, FREM2, FRMD5, FRMD6, FRMD7, FRY, FRYL, FSTL1, FSTL4, FSTL5, FUBP3, FUT5, FUT8, FYB1, FYTTD1, G3BP2, GAB1, GABRA4, GABRG1, GABRG2, GABRR2, GADL1, GAK, GALNT1, GALNT17, GALNT18, GALNT2, GALNT7, GALNT9, GALNTL6, GALR1, GALT, GAP43, GAPVD1, GAREM2, GARNL3, GATA3, GATA5, GATB, GBF1, GBX1, GCM2, GCNT3, GCNT4, GDAP1L1, GDF5, GDF7, GDNF, GFOD2, GFRA4, GFRAL, GGACT, GGH, GHITM, GHSR, GIMAP5, GIMD1, GJA10, GJA4, GJB5, GJD3, GK, GLCCI1, GLCE, GLI2, GLMP, GLRX3, GLUD1, GMDS, GMPPA, GMPS, GNA14, GNAI1, GNAL, GNB4, GNE, GNG4, GNPNAT1, GNPTAB, GOLGA3, GORAB, GPA33, GPATCH2, GPATCH8, GPBP1, GPC1, GPC2, GPC6, GPD1L, GPHB5, GPHN, GPHRB, GPI, GPN1, GPR12, GPR132, GPR135, GPR143, GPR146, GPR155, GPR176, GPR183, GPR20, GPR25, GPR37L1, GPR39, GPR68, GRAMD1B, GRAMD2B, GRAP, GRHPR, GRIA1, GRID1, GRIK1, GRIK3, GRIN2A, GRIP1, GRM3, GRM4, GRM8, GRPEL1, GSE1, GSG1, GSKIP, GSN, GSTK1, GSX1, GTF2A2, GTF2E1, GTF2H1, GTF2IRD1, GTF3C4, GTF3C6, GUCY1A2, HAO2, HAPLN1, HAUS2, HAUS6, HBG1, HBP1, HBS1L, HCK, HCN1, HDAC11, HDAC4, HDAC7, HDAC9, HDDC2, HELB, HERPUD2, HEXD, HHEX, HHIPL1, HIBCH, HIF1AN, HINT1, HINT3, HIPK2, HIVEP2, HIVEP3, HJURP, HK3, HMBOX1, HMGA2, HMGN3, HMGXB4, HOMER2, HOXA3, HOXA4, HOXA5, HOXC4, HOXC6, HPS1, HPS3, HPSE2, HS3ST3A1, HS3ST4, HS6ST1, HSD17B12, HSD17B3, HSD3B7, HSF2BP, HSP90AB1, HSPB1, HTR1A, HTR2A, HTR4, HTRA3, ICA1, ID2, ID4, IDE, IDI1, IFIH1, IFNB1, IFNLR1, IFT70A, IFT81, IFT88, IGDCC3, IGFBP3, IGSF11, IL12RB1, IL15RA, IL17D, IL17RA, IL17REL, IL22, INA, ING5, INPP4B, INSIG1, INSM1, INSYN2B, INTS3, INTS6, INTS9, INVS, IPO9, IQSEC1, IRAK4, IRS1, IRS4, ISCA1, ISX, ITGA9, ITGAD, ITGB1BP1, ITGB6, ITGB8, ITGBL1, ITPKA, ITPRID1, ITPRIPL2, JADE2, JADE3, JCAD, JPH2, JPH3, KALRN, KANK1, KANSL1, KAT7, KATNAL1, KAZALD1, KAZN, KBTBD11, KCNA1, KCNA6, KCNAB1, KCNC2, KCNE2, KCNG2, KCNH6, KCNH7, KCNH8, KCNIP4, KCNJ8, KCNK17, KCNMB4, KCNQ2, KCNS3, KCNV1, KCTD12, KCTD15, KDM6A, KHDRBS2, KHDRBS3, KIAA0930, KIAA1143, KIAA1217, KIAA1549, KIF11, KIF13B, KIF20B, KIF23, KIF25, KIF26B, KIF2B, KIRREL3, KLF4, KLF7, KLHL1, KLHL21, KLHL24, KLHL25, KLHL29, KLHL4, KLHL7, KMT2C, KPNA3, KRAS, KRT10, KRT14, KRT75, KRT9, LACTB2, LAD1, LAMB1, LAMTOR3, LAP3, LARGE1, LARP4B, LCORL, LDB1, LDB2, LDB3, LDHD, LDLRAD3, LDLRAD4, LEMD3, LGI1, LGSN, LHCGR, LHFPL6, LHX9, LIMCH1, LIMD1, LIX1, LLPH, LMBRD1, LMCD1, LMNB1, LMO2, LMO3, LMO4, LMO7, LMTK1, LNPK, LPAR2, LPCAT1, LPIN1, LPL, LPXN, LRBA, LRFN3, LRIT2, LRP3, LRP4, LRPAP1, LRRC2, LRRC3B, LRRC4C, LRRC55, LRRC56, LRRC61, LRRC7, LRRC70, LRRC8C, LRRN3, LRRTM1, LRRTM2, LRRTM3, LRSAM1, LSM3, LTK, LUM, LURAP1L, LYPD1, LYPD6, LYRM2, LYST, MAB21L1, MACF1, MACROD2, MACROH2A1, MAD1L1, MAD2L1, MAF, MAFA, MAFB, MAGI2, MAL, MAN1A1, MAN1A2, MAN1C1, MAN2A1, MAP10, MAP2K4, MAP2K5, MAP3K13, MAP3K3, MAP4, MAP4K3, MAP7, MAPK13, MAPK8, MAPK8IP3, MAPKAP1, MAPKBP1, MAPRE2, MARK1, MAST2, MAZ, MBIP, MBNL2, MBNL3, MC2R, MCC, MCHR2, MCRS1, MCU, MCUR1, MDFI, MDFIC, MDGA1, MDH1, ME3, MECOM, MEF2C, MEGF10, MEIS1, MEP1B, MESD, MET, METAP2, METTL14, METTL15, METTL21C, METTL4, MEX3A, MEX3B, MEX3D, MFAP2, MGA, MGAM, MGAT4A, MGAT5, MGLL, MGMT, MICA, MICAL2, MICU2, MIS18BP1, MLH3, MLLT10, MLLT6, MLNR, MMD, MME, MMGT1, MMP10, MMP16, MMP24, MN1, MNS1, MNX1, MOB2, MOCOS, MOCS1, MOGS, MORC3, MOXD1, MPLKIP, MPP2, MROH2B, MRPS33, MRPS35, MRPS6, MSANTD1, MSANTD4, MSC, MSH4, MSRA, MSRB3, MST1R, MSX1, MTFMT, MTFR1, MTHFD1L, MTHFS, MTMR2, MTMR7, MTNR1B, MTR, MTRR, MTSS2, MTUS1, MTUS2, MUC13, MUC2, MUC4, MYB, MYCN, MYH10, MYH13, MYH7B, MYL3, MYLK, MYLK4, MYO16, MYO18B, MYOG, MYOM2, MYRIP, N4BP1, N4BP2L1, NAA35, NAGPA, NALCN, NANP, NAP1L1, NAT10, NAV2, NAV3, NCAM1, NCAPD3, NCAPG, NCK2, NCKAP5, NCOR2, NCS1, NDST3, NDST4, NDUFAF6, NDUFB4, NDUFC2, NDUFV3, NEDD4L, NEGR1, NEIL1, NEIL2, NEK11, NEK6, NEK7, NELL1, NEURL1, NEURL1B, NEUROG2, NEXN, NFAM1, NFIB, NFIC, NFIL3, NHLH1, NHS, NHSL3, NIN, NIPAL2, NKAIN3, NKX1-1, NKX2-1, NKX2-5, NKX6-2, NLGN3, NLGN4X, NME1, NMNAT3, NMS, NMT1, NOBOX, NOC3L, NOCT, NOP14, NOS1, NPFFR2, NPR2, NPY, NR2E3, NR3C2, NR4A3, NR5A2, NRARP, NRDE2, NREP, NRG1, NRG3, NRN1L, NRP1, NRP2, NRSN1, NRXN1, NSMAF, NT5C2, NTHL1, NTM, NTMT2, NTN1, NTPCR, NTRK3, NUF2, NUFIP1, NUP107, NUP210, NUP50, NUS1, OBI1, OBSCN, OBSL1, OCA2, ODC1, OGDHL, OIP5, OLFM3, OLFM4, OLIG2, OMA1, ONECUT1, OPCML, OPHN1, OPRM1, OR12D2, ORC4, ORM1, OSBPL5, OSBPL8, OSR1, OSTM1, OTOF, OTOR, OTUB1, OTUD7A, OTULINL, OTX2, OXGR1, OXNAD1, OXSM, OXSR1, P2RY6, PACC1, PACSIN2, PAG1, PAK5, PAM, PANK3, PANX2, PAPPA, PAPSS2, PARD3, PARD3B, PARP1, PARVB, PATJ, PAWR, PAX1, PAX2, PAX5, PAX6, PAXIP1, PCCA, PCDH12, PCDH15, PCDH19, PCDH7, PCDH9, PCDHA12, PCDHA7, PCF11, PCGF3, PCLO, PCMT1, PCNX2, PCSK1, PCSK2, PDCD5, PDE1A, PDE4B, PDE4D, PDE9A, PDGFA, PDGFD, PDHA1, PDHX, PDIA5, PDK3, PDLIM3, PDP1, PDSS1, PDZK1, PELI1, PELI2, PENK, PES1, PFKL, PFKP, PGAP1, PGD, PGF, PGGT1B, PGM1, PGM3, PHACTR1, PHAX, PHF2, PHF3, PHIP, PHKB, PHLDA1, PHLPP1, PHTF2, PIANP, PIBF1, PIEZO2, PIGP, PIK3C2G, PIK3CG, PIK3R3, PIK3R4, PINX1, PIP5K1C, PIPOX, PITPNB, PITRM1, PITX2, PJA2, PKN3, PKNOX2, PLCB1, PLCB4, PLCD1, PLCE1, PLCL1, PLCZ1, PLD1, PLD4, PLD5, PLEKHA5, PLEKHF1, PLEKHG3, PLEKHJ1, PLEKHM1, PLEKHN1, PLG, PLIN1, PLK2, PLP1, PLPP1, PLPP3, PLPP7, PLPPR3, PLSCR5, PLXNA1, PLXNA2, PLXND1, PM20D2, PMEPA1, PNPLA7, POC5, POLE2, POLE4, POLQ, POLR2C, POLR3B, POMC, PON2, POT1, POU4F1, POU6F2, PPARGC1B, PPIB, PPM1K, PPP1R15B, PPP1R1C, PPP1R21, PPP1R3E, PPP1R9B, PPP2R2C, PPP3CA, PPP4R2, PPP6R2, PPP6R3, PRDM1, PRDM12, PRDM13, PRDM2, PRELID3A, PREX2, PRIM2, PRKAB2, PRKAR1B, PRKCD, PRKCQ, PRKDC, PRKG1, PRKN, PRKRIP1, PRKX, PRLHR, PRLR, PRMT7, PRNP, PROS1, PROSER2, PRPF40A, PRPS1, PRR16, PRRC1, PSAT1, PSD2, PSMC1, PSME3IP1, PTCD2, PTCH2, PTCHD3, PTGFR, PTGFRN, PTGR3, PTH, PTHLH, PTK2, PTPN21, PTPN3, PTPN5, PTPRB, PTPRD, PTPRE, PTPRF, PTPRN2, PTPRR, PTPRT, PTRH2, PTRHD1, PUDP, PWP1, PXDNL, PXYLP1, QSOX2, QTMAN, RAB11FIP4, RAB12, RAB14, RAB18, RAB24, RAB25, RAB30, RAB3C, RAB40B, RAB40C, RAB6A, RABGAP1L, RAD54L2, RAG2, RAI2, RALGAPA2, RALY, RAMAC, RAMP3, RANBP10, RANBP3L, RAP1GDS1, RAP2A, RAP2B, RAPGEF1, RAPGEF2, RAPGEF6, RARB, RASA2, RASAL2, RASEF, RASGRF1, RASL10A, RASL11A, RASSF3, RASSF7, RASSF9, RB1, RBFOX1, RBM14, RBM20, RBM44, RBM45, RBMS3, RCAN1, RCAN3, RCN1, RCSD1, RDH10, RECK, REEP3, RELL1, RERE, RERG, REXO2, RFC3, RFFL, RFX4, RFX8, RGCC, RGL1, RGMB, RGN, RGS1, RGS2, RGS21, RHBDF1, RHBDF2, RHOV, RIBC2, RIC1, RIF1, RIMS1, RIMS2, RIOK2, RLN1, RMI1, RNF13, RNF144A, RNF144B, RNF182, RNF185, RNF217, RNF32, RNF38, RNF8, RNGTT, ROBO1, ROBO2, ROCK2, ROMO1, ROR2, RORA, RORB, RORC, RP1, RP1L1, RPE65, RPL8, RPS13, RPS23, RPS6KA6, RRAGC, RS1, RSPO2, RTKN2, RTTN, RUBCNL, RUNX1T1, RUNX2, RUNX3, RUSC2, RYR2, S100A11, S1PR4, SAG, SALL3, SAMD11, SATB2, SAV1, SAXO1, SAXO2, SAXO6, SAYSD1, SBF1, SBF2, SBK1, SCAF8, SCAPER, SCARF2, SCCPDH, SCGN, SCHIP1, SCML2, SCRIB, SCRN3, SDC2, SDCCAG8, SDK1, SEC14L5, SEC22A, SEC61B, SEH1L, SEL1L, SEL1L3, SELENOK, SEMA3A, SEMA5B, SEMA6A, SEMA6D, SERINC2, SETBP1, SETD1B, SEZ6L, SFMBT2, SGCD, SGCG, SGCZ, SGMS1, SGMS2, SGO1, SGPP1, SGPP2, SH2B3, SH3BGRL2, SH3D19, SH3PXD2A, SH3RF3, SH3TC2, SHANK2, SHANK3, SHISA8, SHLD2, SHOC2, SHOX, SHPRH, SIM1, SIPA1L2, SIRT5, SIX2, SKAP2, SKIDA1, SKOR1, SLA2, SLAIN2, SLC12A2, SLC15A4, SLC15A5, SLC16A14, SLC16A4, SLC16A6, SLC16A7, SLC1A4, SLC22A16, SLC22A31, SLC22A7, SLC25A12, SLC25A13, SLC25A39, SLC25A51, SLC25A6, SLC26A5, SLC29A1, SLC29A4, SLC2A12, SLC2A13, SLC2A5, SLC35B3, SLC35B4, SLC35D4, SLC35F1, SLC35F3, SLC35F4, SLC35F6, SLC35G2, SLC36A1, SLC36A4, SLC38A6, SLC38A8, SLC39A10, SLC39A11, SLC39A12, SLC41A2, SLC44A1, SLC49A4, SLC5A7, SLC5A8, SLC61A1, SLC6A1, SLC6A11, SLC6A15, SLC7A13, SLC7A14, SLC8A3, SLC9A1, SLC9A9, SLCO1B1, SLCO4A1, SLCO4C1, SLITRK1, SLITRK5, SLITRK6, SLMAP, SMAD2, SMAD3, SMAD7, SMAP1, SMARCA2, SMARCA5, SMARCAD1, SMARCD3, SMC2, SMC5, SMCO4, SMTNL2, SMYD2, SNAP47, SNAP91, SNPH, SNTN, SNX10, SNX13, SNX16, SOBP, SOCS5, SOCS7, SORBS2, SORCS1, SORCS2, SORCS3, SORL1, SOSTDC1, SOX1, SOX4, SOX5, SOX8, SOX9, SP9, SPACA1, SPAG16, SPAG17, SPAG6, SPAG9, SPATA13, SPATA16, SPATA18, SPECC1, SPHKAP, SPINK2, SPOCK3, SPP2, SPRED1, SPRR2G, SPSB4, SRBD1, SRCIN1, SREBF2, SREK1, SREK1IP1, SRGAP2, SRL, SRMS, SRP72, SRPK2, SRPX, SRRM1, SRRM4, SS18, SSBP3, SSC4D, SSPN, SSTR1, ST3GAL1, ST3GAL3, ST6GAL2, ST6GALNAC1, ST6GALNAC5, ST7, ST8SIA1, ST8SIA4, STAG3, STARD3NL, STARD4, STAT4, STAU2, STC2, STIL, STIM2, STK11IP, STK3, STOX2, STRIP2, STT3B, STX2, STXBP5, STXBP5L, SUCO, SULF2, SUPT7L, SV2C, SVIP, SYCN, SYDE1, SYF2, SYNE3, SYNJ2BP, SYNPO2, SYNPR, SYT1, SYT13, SYT4, TAAR1, TAB3, TAFA1, TAFA2, TAFA3, TAL2, TANC2, TANGO6, TAP2, TARBP1, TARS2, TASOR2, TBC1D1, TBC1D30, TBC1D32, TBC1D4, TBCA, TBCEL, TBCK, TBKBP1, TBL1X, TBX1, TBX15, TBX2, TBX3, TBX4, TBX5, TBXAS1, TCEANC2, TCERG1L, TCF20, TCF21, TCF3, TCF4, TCF7L2, TCIRG1, TCP11L1, TCP11L2, TDRD12, TDRD7, TECRL, TENM3, TENM4, TENT5A, TERF1, TFAP2A, TFAP2E, TFPI, TGFB2, TGM4, THBS2, THEMIS, THNSL2, THSD4, THUMPD3, TIAM1, TIMCC, TIPIN, TLE1, TLE4, TLL1, TLL2, TLN1, TLN2, TLR4, TLR7, TM2D1, TM4SF18, TMC1, TMC3, TMEFF2, TMEM100, TMEM117, TMEM123, TMEM132B, TMEM132D, TMEM135, TMEM156, TMEM200A, TMEM213, TMEM255B, TMEM38B, TMEM39A, TMEM45A, TMEM47, TMEM51, TMEM87A, TMEM9B, TMTC3, TMX1, TNC, TNFAIP3, TNFRSF13B, TNFRSF14, TNFRSF21, TNFRSF8, TNIK, TNPO3, TNRC6C, TNS1, TNS3, TOB1, TOGARAM1, TOR3A, TOX2, TP53BP2, TP53TG5, TPK1, TPM2, TPPP, TPPP3, TPST1, TRABD, TRAF3IP2, TRANK1, TRAP1, TRAPPC12, TRAPPC2L, TRAPPC8, TRAPPC9, TRHDE, TRIL, TRIM33, TRIM35, TRIM59, TRIQK, TRNAU1AP, TRPC5, TRPM8, TRPS1, TRPV6, TSC2, TSC22D1, TSEN2, TSHZ1, TSHZ3, TSNARE1, TSPAN18, TSPAN3, TSPAN4, TTBK2, TTC38, TTC39B, TTC7B, TTI1, TUB, TULP4, TUSC2, TWIST1, TYRP1, TYW5, UACA, UBAP1, UBAP2, UBE2B, UBE2E3, UBE2K, UBE2O, UBE2V2, UBE3A, UBQLN4, UBTD2, UBXN7, UCHL1, UEVLD, UFL1, UFM1, UNC50, UNC5C, UPF1, URI1, USH2A, USP1, USP15, USP19, USP20, USP24, USP25, USP31, USP37, USP38, USP44, USP46, USP47, USP49, USP53, USP6NL, USP7, UXS1, VAPA, VAPB, VASN, VAV2, VILL, VIPR1, VPS13B, VPS41, VRK1, VSTM2A, VSX2, VWA8, WDFY3, WDR25, WDR35, WDR36, WIPI1, WNK2, WNT11, WNT16, WNT2, WNT4, WNT5A, WNT5B, WT1, XKR4, XKR5, XKR6, XRCC3, XRCC5, XXYLT1, XYLT1, YAF2, YIPF5, YLPM1, YOD1, YWHAB, YWHAG, ZBTB1, ZBTB11, ZBTB17, ZBTB18, ZC2HC1A, ZC3H12C, ZC3HAV1, ZCCHC7, ZCRB1, ZDHHC17, ZDHHC20, ZDHHC21, ZEB2, ZFAND2A, ZFAND3, ZFAND5, ZFHX3, ZFHX4, ZFYVE1, ZHX1, ZHX2, ZIC1, ZIC3, ZIC5, ZKSCAN7, ZMPSTE24, ZNF106, ZNF281, ZNF326, ZNF395, ZNF407, ZNF438, ZNF469, ZNF507, ZNF513, ZNF516, ZNF521, ZNF541, ZNF608, ZNF609, ZNF618, ZNF750, ZNF800, ZNF804A, ZNF804B, ZNF830, ZNRF2, ZNRF3, ZP1, ZPBP, ZPLD1, ZRANB1, ZSWIM6, ZSWIM8, ZUP1
